Gene lists read by software from the paper's tables and supplementary files (Rummagene). Names were converted to human gene symbols, whatever the organism studied; row order is not kept.

Genes (942): AAAS AATF ABCE1 ABLIM1 ACIN1 ACLY ACTB ACTG1 ACTL6A ACTN1 ACTN4 ACTR1A ACTR2 ACTR3 ADAR ADD1 ADD3 ADSS2 AFAP1 AGK AHCTF1 AHCY AHNAK AHNAK2 AIMP1 AIMP2 AKAP8 ALDH18A1 ALDH2 ALDOA ALYREF ANPEP ANXA1 AP2A1 AP2A2 AP2B1 AP2M1 AP2S1 API5 AQR ARF4 ARID1A ARPC1B ARPC2 ARPC3 ARPC5 ARRB1 ASPH ATAD3A ATL3 ATP2A2 ATP5F1A ATP5F1B ATP5F1C ATP5PO ATP6V1A BANF1 BAZ1B BCAS2 BCLAF1 BMS1 BOP1 BRIX1 BTF3 BUB3 BYSL C1QBP CAD CALD1 CALML5 CALR CANX CAPN2 CAPRIN1 CAPZA1 CAPZA2 CAPZB CAV1 CAVIN1 CAVIN2 CBX3 CBX5 CCAR1 CCAR2 CCDC124 CCDC47 CCDC86 CCN1 CCN2 CCT2 CCT3 CCT4 CCT5 CCT6A CCT7 CCT8 CDC42 CDC42BPA CDC42BPB CDC5L CEBPZ CENPV CEP170 CFL1 CGNL1 CHCHD3 CHD4 CHMP3 CHMP4B CHTOP CIRBP CKAP4 CKB CLCN1 CLIC1 CLTC CLU CMAS CMPK1 COL18A1 COL4A1 COL4A2 COL5A1 COL6A1 COL6A3 COLGALT1 COPA COPB1 COPB2 COPG1 COPZ1 CORO1B CORO1C CPSF1 CPSF2 CPSF7 CRIP2 CRNKL1 CSE1L CSNK2A2 CSTF2T CSTF3 CTCF CTNNA1 CTNNB1 CTNND1 CTSB CTTN CYB5R3 DAB2 DARS1 DBN1 DCAF13 DCD DDB1 DDOST DDX1 DDX17 DDX18 DDX21 DDX23 DDX24 DDX27 DDX39B DDX3X DDX46 DDX47 DDX5 DDX50 DDX52 DDX54 DDX56 DDX6 DECR1 DEK DHX15 DHX37 DHX9 DIDO1 DKC1 DLST DNAJA1 DNAJA2 DNAJB11 DNAJC13 DNAJC3 DNM2 DNTTIP2 DOCK6 DPY30 DPYSL2 DPYSL3 DSP DSTN DYNC1H1 DYSF EBNA1BP2 ECHS1 EEF1B2 EEF1D EEF1G EEF2 EFHD2 EFTUD2 EHD1 EHD2 EHD4 EIF2S1 EIF3A EIF3E EIF3I EIF4A1 EIF4A3 EIF5A EIF5B EIF6 ELAVL1 EMD EMG1 ENO1 EPB41 EPRS1 ERH ESF1 ESYT1 ESYT2 ETFA EXOC1 EXOSC10 EXOSC2 EXOSC6 EXOSC9 EZR FARSA FASN FAU FBL FERMT2 FIP1L1 FKBP10 FKBP11 FKBP4 FLII FLNA FLNB FLNC FLOT1 FLOT2 FN1 FNDC3B FSCN1 FTSJ3 FUBP1 FUBP3 FUS FXR1 FXR2 G3BP1 G3BP2 GANAB GAPDH GAR1 GATAD2A GET3 GJA1 GLIPR2 GLYR1 GNAI2 GNAS GNL2 GNL3 GOLGA2 GOLGA3 GPATCH4 GPX1 GRWD1 GSN GSTM3 GSTP1 GTPBP4 H1-0 H1-10 H1-2 H1-3 H1-5 H3-7 H3C1 H4C1 HACD3 HADHA HADHB HCFC1 HDAC2 HDGFL3 HDLBP HEATR1 HHIP HLA-A HMG20A HMGA1 HNRNPA0 HNRNPA2B1 HNRNPA3 HNRNPAB HNRNPC HNRNPD HNRNPDL HNRNPF HNRNPH1 HNRNPH2 HNRNPH3 HNRNPK HNRNPL HNRNPM HNRNPR HNRNPU HNRNPUL1 HP1BP3 HS2ST1 HSD17B10 HSD17B4 HSP90AA1 HSP90AB1 HSP90B1 HSPA1A HSPA4 HSPA5 HSPA8 HSPA9 HSPB1 HSPD1 HSPG2 HTRA1 HYOU1 IARS1 IDH2 IFI16 IGF2BP1 IGF2BP2 IGF2BP3 IGFBP7 IK IKBIP ILF2 ILF3 ILK IMMT IMP4 IMPDH2 INF2 IQGAP1 ISY1 ITPR2 ITPR3 ITPRID2 JCAD JUP KARS1 KCTD12 KHDRBS1 KHDRBS3 KHSRP KIF5B KLC1 KPNB1 KRR1 KRT18 KTN1 LACTB LAMA4 LAMB1 LAMC1 LARS1 LAS1L LBR LGALS1 LLPH LMAN1 LMNA LMNB1 LMNB2 LMO7 LOXL2 LRRC17 LRRC59 LRRC8A LSM3 LSM4 LSM7 LSM8 LTBP1 LUC7L2 LUC7L3 LUZP1 LYAR MACF1 MACROH2A1 MAFF MAGOH MAGOHB MAK16 MAP1B MAP4 MARCKS MATN2 MATR3 MBD3 MBOAT7 MCM3 MDC1 MDH2 MECP2 MFAP1 MGST3 MKI67 MMRN1 MMRN2 MOGS MORF4L1 MPHOSPH10 MPHOSPH8 MPRIP MRPL12 MRPL14 MRPL44 MRPL47 MRPS7 MSN MTA1 MTA2 MTCH2 MTDH MTHFD1 MTREX MTX2 MVP MYBBP1A MYH10 MYH9 MYO1B MYO1C MYO1D MYO5A MYO6 MYOF NACA NAP1L1 NAT10 NCBP3 NCOA5 NDUFA10 NDUFA5 NDUFS1 NDUFS2 NDUFV1 NES NEXN NGDN NHERF2 NHP2 NID1 NID2 NIFK NIP7 NNMT NOC3L NOC4L NOL10 NOL11 NOL6 NOL9 NOLC1 NONO NOP10 NOP14 NOP16 NOP2 NOP53 NOP56 NOP58 NPM1 NPM3 NSA2 NSD2 NT5E NUCLEOLIN NUDT21 NUMA1 NUP107 NUP133 NUP153 NUP155 NUP160 NUP205 NUP214 NUP35 NUP50 NUP54 NUP58 NUP62 NUP85 NUP88 NUP93 NUP98 NXF1 OGDH OLA1 OTUB1 P4HB PABPC4 PABPN1 PAFAH1B2 PAK1IP1 PALM2AKAP2 PARN PARP1 PARP4 PARVA PBXIP1 PCBP1 PCBP2 PCCA PDCD11 PDCD6IP PDE6H PDHB PDIA3 PDIA4 PDIA5 PDLIM7 PDS5B PECAM1 PELP1 PES1 PFKP PFN1 PFN2 PGAM5 PGK1 PGM2 PHB1 PHB2 PHF3 PHGDH PHPT1 PIP PKM PLEC PLOD1 PLOD2 PLOD3 PLRG1 PML PNN POLDIP3 POLR1A POLR1C POLR1F POLR2A POLR2B POLR2C POLR2E PON2 PPAN PPIA PPIB PPIE PPIH PPIL1 PPP1CA PPP1R10 PPP1R12A PPP1R18 PPP1R9B PPP2R1A PQBP1 PRDX1 PRDX2 PRDX3 PRDX6 PRKAR2A PRKDC PRMT1 PRP4K PRPF19 PRPF3 PRPF31 PRPF38A PRPF4 PRPF40A PRPF6 PRPF8 PRSS23 PRXL2A PSIP1 PSMA5 PSMC1 PSMC2 PSMC3 PSMC4 PSMC5 PSMC6 PSMD1 PSMD11 PSMD13 PSMD2 PSMD3 PSMD6 PSMD7 PSPC1 PTBP1 PTGES3 PTRH2 PUF60 PUM3 PWP1 PWP2 PXDN PYCR1 PYGB RAB10 RAB5C RAB7A RACK1 RAD21 RAD50 RAE1 RAI14 RALA RALB RALY RAN RANBP2 RANGAP1 RARS1 RASIP1 RBBP4 RBBP7 RBM10 RBM14 RBM15 RBM17 RBM25 RBM28 RBM3 RBM34 RBM39 RBM42 RBM5 RBM8A RCC1 RCL1 RCN1 RECQL RFC1 RHOC RIF1 RIOX1 RMP64 RNH1 RNPS1 RPF2 RPL10A RPL11 RPL12 RPL13 RPL14 RPL15 RPL17 RPL18 RPL18A RPL19 RPL21 RPL22 RPL22L1 RPL23 RPL23A RPL24 RPL27 RPL27A RPL28 RPL29 RPL3 RPL30 RPL31 RPL35 RPL36 RPL37A RPL38 RPL4 RPL5 RPL6 RPL7 RPL7A RPL7L1 RPL8 RPL9 RPLP0 RPLP1 RPLP2 RPN1 RPN2 RPP30 RPP40 RPS12 RPS13 RPS14 RPS15 RPS15A RPS16 RPS18 RPS2 RPS20 RPS23 RPS24 RPS25 RPS27 RPS27L RPS28 RPS3 RPS3A RPS4X RPS4Y1 RPS5 RPS6 RPS7 RPS8 RPS9 RRBP1 RRP1 RRP12 RRP15 RRP1B RRP7A RRP9 RRS1 RSF1 RSL1D1 RSL24D1 RTCB RTRAF RUVBL1 RUVBL2 S100A11 S100A8 S100A9 SAFB SAFB2 SAMM50 SAP18 SART1 SCAF11 SCRIB SDAD1 SDCBP SDHA SEC13 SENP3 SERBP1 SERPINE1 SERPINH1 SF1 SF3A1 SF3A2 SF3A3 SF3B1 SF3B2 SF3B3 SF3B4 SF3B5 SF3B6 SFPQ SH3BP4 SH3GL1 SHMT2 SKP1 SLC25A5 SLTM SMARCA5 SMARCC2 SMARCD2 SMARCE1 SMC1A SMC3 SMC6 SMCHD1 SMNDC1 SMU1 SND1 SNRNP200 SNRNP40 SNRNP70 SNRPA1 SNRPB2 SNRPD1 SNRPD2 SNRPD3 SNRPE SNTB2 SNU13 SNW1 SON SP100 SPTAN1 SPTBN1 SQOR SRFBP1 SRP14 SRP9 SRRM1 SRRM2 SRSF1 SRSF10 SRSF11 SRSF2 SRSF3 SRSF4 SRSF6 SRSF7 SRSF9 SSB STAB1 STAU1 STOM STRAP STT3B SUB1 SUMO1 SUN1 SUN2 SUPT5H SUPT6H SURF4 SVIL SYNCRIP SYNE3 SYNPO SYTL4 TAF15 TAGLN2 TARDBP TBL3 TCERG1 TCOF1 TCP1 TEX10 TFAM TGM2 THOC1 THOC2 THOC3 THOC5 THOC6 THRAP3 TIMM50 TINAGL1 TJP1 TJP2 TLN1 TMEM43 TMEM63B TMOD3 TMPO TOP1 TOP2A TOP2B TP53BP1 TPM1 TPM2 TPM4 TPR TRA2A TRA2B TRIM25 TRIM28 TSLIG3B TUBB TUBB3 TUBB4B TUBB6 TUFM TXNDC5 U2AF1 U2AF2 U2SURP UBA1 UBA2 UBE2I UBTF USP39 USP5 USP7 UTP11 UTP14A UTP15 UTP18 UTP3 UTP4 UTP6 UTRN VAPA VARS1 VAT1 VBP1 VCL VCP VDAC1 VDAC2 VIM VIRMA VPS35 VWF WBP11 WDR1 WDR12 WDR18 WDR3 WDR36 WDR43 WDR46 WDR75 WTAP XAB2 XPO1 XRCC5 XRCC6 XRN2 YBX1 YLPM1 YWHAE YWHAQ YWHAZ ZC3H11A ZC3H14 ZFR ZMYM3 ZNF185 ZNF207 ZNF326 ZNF346 ZNF512 ZNF638
Column: cir-136-65-s008.xlsx-Sup_Table_10-Unnamed_2

Paper: PMC5491227
